Paper: PMC8059453
Gene lists read by software from the paper's tables and supplementary files (Rummagene). Names were converted to human gene symbols, whatever the organism studied; row order is not kept.

Column: ABR-9-80.nxml--Gene
Caption: primer, 72°C for 30 s, and 75°C for 30 s for the final cycle. **Table 1**  List of primer sequences used in real-time polymerase chain reactionOCT4NANOGZP2ZP3GAPDH
Genes (5): ZP3, GAPDH, POU5F1, NANOG, ZP2
